Gene lists read by software from the paper's tables and supplementary files (Rummagene). Names were converted to human gene symbols, whatever the organism studied; row order is not kept.

Genes (23): CD3D CD3E CD68 CD79A CD8B FOXP3 IL10 IL17A IL21 IL3 KIR2DS4 KIR3DL3 LAG3 MS4A4A PDCD1 PDGFRA PDPN STAT1 STAT4 STAT5A STAT5B STAT6 VSIG4
Column: fimmu-13-939806.nxml--Description

Paper: PMC9291282
